Paper: PMC10168236
Gene lists read by software from the paper's tables and supplementary files (Rummagene). Names were converted to human gene symbols, whatever the organism studied; row order is not kept.

Column: media-2.xlsx-3-UPR-Grouped-Unnamed_22; media-2.xlsx-3-UPR-Grouped-Unnamed_132
Caption: (LC-MS/MS) with TMTpro isobaric tags to quantify protein abundance (Fig. 2a, Supplemental Tables S1, **S2**)  Supplemental Table S2 of proteins identified by LC/MS-MS in HEK293T cells (XLSX)
Genes (88): ABCF2, AFG3L2, AK3, ALDOA, ARF1, ASNS, ATP5F1B, B2M, BAG3, CALR, CARS1, CHMP4B, CLPP, CRELD2, DERL2, DNAJA3, DNAJB1, DNAJB11, DNAJB4, DNAJC10, EIF4H, ERP44, GAPDH, GCLC, GCLM, GPX1, GSR, HMOX1, HNRNPK, HSD17B7, HSP90AA1, HSP90B1, HSPA13, HSPA4L, HSPA5, HSPA9, HSPB1, HSPD1, HSPH1, HYOU1, LDHA, LMAN1, LONP1, MANF, MBNL2, ME1, MRPL18, MRPL9, NFKB2, PDIA4, PDIA6, PGK1, PIGT, PON2, PRDX1, PSMB1, RBM42, RELA, RPL13, RPLP0, SEC23B, SEC31A, SEC61A1, SEL1L, SERPINH1, SLC2A1, SLC39A14, SOD2, SQSTM1, SRP19, SRPRB, SSBP1, SSR1, SSR3, STT3A, SUPT6H, TFRC, THRAP3, TP53, TXN, TXN2, TXNRD1, UBE2D3, UFC1, UGDH, WARS1, YARS1, YME1L1

Column: media-2.xlsx-3-UPR-Grouped-Pathway_Targets; media-1.xlsx-1-Pathway_Marker_List-Unnamed_1; media-1.xlsx-2-Cell_Line_IDs-Unnamed_1; media-4.xlsx-3-UPR-Grouped-Pathway_Genes
Caption: (LC-MS/MS) with TMTpro isobaric tags to quantify protein abundance (Fig. 2a, Supplemental Tables S1, **S2**)  Supplemental Table S2 of proteins identified by LC/MS-MS in HEK293T cells (XLSX)
Genes (20): CALR, CRELD2, DNAJB11, HERPUD1, HSD17B7, HSP90B1, HSPA5, HYOU1, MANF, MIS12, PDIA4, PDIA6, PLEKHA6, SEL1L, SELENOK, SLC39A14, SLFN11, STARD4, TMEM50B, UGDH

Column: media-2.xlsx-3-UPR-Grouped-Unnamed_151; media-1.xlsx-1-Pathway_Marker_List-Unnamed_2; media-1.xlsx-2-Cell_Line_IDs-Unnamed_5; media-4.xlsx-3-UPR-Grouped-Unnamed_94
Caption: (LC-MS/MS) with TMTpro isobaric tags to quantify protein abundance (Fig. 2a, Supplemental Tables S1, **S2**)  Supplemental Table S2 of proteins identified by LC/MS-MS in HEK293T cells (XLSX)
Genes (17): DERL2, DNAJB9, DNAJC10, EDEM2, FICD, HSPA13, LMAN1, MBNL2, OSTC, PDIA5, PLPP5, SRP19, SRPRB, SSR1, SSR3, STT3A, UFM1

Column: media-2.xlsx-3-UPR-Grouped-Unnamed_152; media-1.xlsx-1-Pathway_Marker_List-Unnamed_3; media-1.xlsx-2-Cell_Line_IDs-Unnamed_9; media-4.xlsx-3-UPR-Grouped-Unnamed_95
Caption: (LC-MS/MS) with TMTpro isobaric tags to quantify protein abundance (Fig. 2a, Supplemental Tables S1, **S2**)  Supplemental Table S2 of proteins identified by LC/MS-MS in HEK293T cells (XLSX)
Genes (19): ABCF2, ASNS, ATF3, ATF4, ATF6, CARS1, CBX4, CEBPB, DDIT3, DDIT4, GADD45A, LMO4, MTHFR, PON2, PPP1R15A, SLC1A4, TRIB3, WARS1, YARS1

Column: media-2.xlsx-3-UPR-Grouped-Unnamed_153; media-1.xlsx-1-Pathway_Marker_List-Unnamed_4; media-1.xlsx-2-Cell_Line_IDs-Unnamed_13; media-4.xlsx-3-UPR-Grouped-Unnamed_96
Caption: (LC-MS/MS) with TMTpro isobaric tags to quantify protein abundance (Fig. 2a, Supplemental Tables S1, **S2**)  Supplemental Table S2 of proteins identified by LC/MS-MS in HEK293T cells (XLSX)
Genes (16): BAG3, CRYAB, DNAJB1, DNAJB4, GADD45B, HBA2, HSF1, HSP90AA1, HSPA1A, HSPA1B, HSPA4L, HSPB1, HSPH1, IER5, RGS2, SERPINH1

Column: media-2.xlsx-3-UPR-Grouped-Unnamed_154; media-1.xlsx-1-Pathway_Marker_List-Unnamed_5; media-1.xlsx-2-Cell_Line_IDs-Unnamed_17; media-4.xlsx-3-UPR-Grouped-Unnamed_97
Caption: (LC-MS/MS) with TMTpro isobaric tags to quantify protein abundance (Fig. 2a, Supplemental Tables S1, **S2**)  Supplemental Table S2 of proteins identified by LC/MS-MS in HEK293T cells (XLSX)
Genes (10): AK3, ALDOA, EDN1, FLT1, GAPDH, LDHA, PGK1, SLC2A1, TFRC, VEGFA

Column: media-2.xlsx-3-UPR-Grouped-Unnamed_155; media-1.xlsx-1-Pathway_Marker_List-Unnamed_6; media-1.xlsx-2-Cell_Line_IDs-Unnamed_21; media-4.xlsx-3-UPR-Grouped-Unnamed_98
Caption: (LC-MS/MS) with TMTpro isobaric tags to quantify protein abundance (Fig. 2a, Supplemental Tables S1, **S2**)  Supplemental Table S2 of proteins identified by LC/MS-MS in HEK293T cells (XLSX)
Genes (10): CCL2, CCL5, ICAM1, NFKB1, NFKB2, NFKBIA, RELA, SERPINA3, TNFAIP3, TRAF2

Column: media-2.xlsx-3-UPR-Grouped-Unnamed_156; media-1.xlsx-1-Pathway_Marker_List-Unnamed_7; media-1.xlsx-2-Cell_Line_IDs-Unnamed_25; media-4.xlsx-3-UPR-Grouped-Unnamed_99
Caption: (LC-MS/MS) with TMTpro isobaric tags to quantify protein abundance (Fig. 2a, Supplemental Tables S1, **S2**)  Supplemental Table S2 of proteins identified by LC/MS-MS in HEK293T cells (XLSX)
Genes (11): GCLC, GCLM, GPX1, HMOX1, ME1, NQO1, PRDX1, SOD1, SQSTM1, TXN, TXNRD1

Column: media-2.xlsx-3-UPR-Grouped-Unnamed_157; media-1.xlsx-1-Pathway_Marker_List-Unnamed_8; media-1.xlsx-2-Cell_Line_IDs-Unnamed_29; media-4.xlsx-3-UPR-Grouped-Unnamed_100
Caption: (LC-MS/MS) with TMTpro isobaric tags to quantify protein abundance (Fig. 2a, Supplemental Tables S1, **S2**)  Supplemental Table S2 of proteins identified by LC/MS-MS in HEK293T cells (XLSX)
Genes (9): AFG3L2, CLPP, DNAJA3, ENDOG, HSPA9, HSPD1, LONP1, TXN2, YME1L1

Column: media-2.xlsx-3-UPR-Grouped-Unnamed_158; media-1.xlsx-1-Pathway_Marker_List-Unnamed_9; media-1.xlsx-2-Cell_Line_IDs-Unnamed_33; media-4.xlsx-3-UPR-Grouped-Unnamed_101
Caption: (LC-MS/MS) with TMTpro isobaric tags to quantify protein abundance (Fig. 2a, Supplemental Tables S1, **S2**)  Supplemental Table S2 of proteins identified by LC/MS-MS in HEK293T cells (XLSX)
Genes (37): ANAPC5, ARF1, ATP5F1B, B2M, BTG2, CCN1, CEBPA, CHMP4B, EIF4H, ERP44, GPX1, GSR, GUSB, HNRNPK, MRPL18, MRPL20, MRPL9, OMA1, PIGT, PRELID1, PSMB1, RBM42, RNF181, RPL13, RPLP0, SEC31A, SLC25A28, SOD2, SSBP1, SUMO1, SUPT6H, THRAP3, TIMM17A, TOMM22, TP53, UBE2D3, UFC1

Column: media-4.xlsx-3-UPR-Grouped-Unnamed_19; media-4.xlsx-3-UPR-Grouped-Unnamed_78
Caption: and measured changes in UPR markers via TMTpro LC/MS-MS (Fig. 2d, Supplemental Fig. S3, **Supplemental Tables S4**)  Supplemental Table S4 of proteins identified by LC/MS-MS in A549 cells (XLSX)
Genes (82): ABCF2, AFG3L2, AK3, ALDOA, ANAPC5, ARF1, ASNS, B2M, BAG3, CALR, CHMP4B, CLPP, DERL2, DNAJA3, DNAJB1, DNAJB11, DNAJB4, DNAJC10, EIF4H, ERP44, GCLC, GCLM, GSR, HERPUD1, HMOX1, HNRNPK, HSD17B7, HSP90AA1, HSP90B1, HSPA13, HSPA1A, HSPA4L, HSPA5, HSPA9, HSPB1, HSPD1, HSPH1, HYOU1, LMAN1, LONP1, MANF, ME1, MRPL9, NFKB1, NFKB2, NQO1, PDIA4, PDIA5, PDIA6, PGK1, PIGT, PRDX1, PSMB1, RBM42, RELA, RPL13, RPLP0, SEC23B, SEC31A, SEC61A1, SEL1L, SERPINH1, SLC1A4, SLC2A1, SOD2, SQSTM1, SRP19, SRPRB, SSBP1, SSR1, SSR3, STT3A, SUPT6H, TFRC, THRAP3, TXN, TXN2, TXNRD1, UFC1, UFM1, UGDH, YME1L1

Column: media-4.xlsx-3-UPR-Grouped-Unnamed_21
Caption: and measured changes in UPR markers via TMTpro LC/MS-MS (Fig. 2d, Supplemental Fig. S3, **Supplemental Tables S4**)  Supplemental Table S4 of proteins identified by LC/MS-MS in A549 cells (XLSX)
Genes (68): ABCF2, AFG3L2, ALDOA, ANAPC5, ARF1, ASNS, BAG3, CALR, CHMP4B, CLPP, DERL2, DNAJB1, DNAJB11, DNAJB4, DNAJC10, ERP44, GCLC, GCLM, GSR, HMOX1, HNRNPK, HSD17B7, HSP90AA1, HSP90B1, HSPA13, HSPA4L, HSPA5, HSPA9, HSPB1, HSPD1, HSPH1, LMAN1, LONP1, MANF, ME1, MRPL9, NFKB1, NFKB2, PDIA4, PDIA5, PDIA6, PGK1, PIGT, PRDX1, PSMB1, RELA, RPL13, RPLP0, SEC23B, SEC31A, SEC61A1, SEL1L, SERPINH1, SLC2A1, SQSTM1, SRPRB, SSR1, SSR3, STT3A, SUPT6H, TFRC, THRAP3, TXN2, TXNRD1, UFC1, UFM1, UGDH, YME1L1
